Paper: PMC6874825
Source: Rummagene, which extracts columns of genes from supplementary tables. Genes are given as human symbols even where the study used another organism, and not in the table's order.

Column: 12974_2019_Article_1628.nxml--Antigen
Caption: secrete a wide range of soluble factors that can modulate the local immune response [**2**]  Summary of the results obtained in the different brain regions after LPS administrationTNFαIL1βIL6IL10TGFβTLR4CD40MHC-IMHC-IICD86CD80
Genes (9): CD274, CD28, CD4, CD40, CD80, CD86, CTLA4, PTPRC, TLR4

Column: 12974_2019_Article_1628.nxml--Unnamed_0
Genes (6): CD40, CD80, CD86, IL10, IL6, TLR4
